Paper: PMC10073463
Source: Rummagene, which extracts columns of genes from supplementary tables. Genes are given as human symbols even where the study used another organism, and not in the table's order.

Column: fphar-14-1125662.nxml--Genes_Pathways
Caption: can play a role as a SUMOylation enhancer for neuroprotection (Zanella et al., 2020) (**Table 1**)  The regulatory effect of SUMOylation on NVU compositionGuanosineTrx2FAK K152GATA2NLRP3ATF3ERK5p53 and ERK5PKC ζPPAR γMMP13PAX6SUMO2/3SUMO1/2Ubc9SUMO2SENP2SENP6p-NF-κB-p65NEMOSENP1
Genes (12): ATF3, GATA2, IKBKG, MAPK7, MMP13, NLRP3, PAX6, PPARA, SENP1, SENP2, SENP6, SUMO2
